Gene lists read by software from the paper's tables and supplementary files (Rummagene). Names were converted to human gene symbols, whatever the organism studied; row order is not kept.

Genes (13): HDAC10 HDAC2 HDAC3 HDAC5 HDAC7 HDAC8 HDAC9 SIRT2 SIRT3 SIRT4 SIRT6 SIRT7 ST6GALNAC4
Column: ijmm-48-01-04964.nxml--Class
Caption: enzyme function, subcellular localization, expression pattern and homology with a typical HDAC in yeast (**Table I**)  Classification of classic HDACsIHDAC2HDAC3HDAC8IIaHDAC5HDAC7HDAC9IIbHDAC10IIISIRT2SIRT3SIRT4SIRT 5SIRT6SIRT7IV

Paper: PMC8136123
